Paper: PMC6052538
Source: Rummagene, which extracts columns of genes from supplementary tables. Genes are given as human symbols even where the study used another organism, and not in the table's order.

Column: 12944_2018_Article_798.nxml--Gene_symbol
Caption: pathways, while the down-regulated genes did not interact with toll-like receptor signaling pathway (Table **2**)  12 differentially expressed genes associated with toll-like receptor signaling pathway in the extent of coronary artery stenosis patientsMAPK3MAPK1CHUKPIK3CBMAPK14TLR4IFNAR1MAPK13JUNTLR2MYD88IRAK4
Genes (12): CHUK, IFNAR1, IRAK4, JUN, MAPK1, MAPK13, MAPK14, MAPK3, MYD88, PIK3CB, TLR2, TLR4

Column: 12944_2018_798_MOESM1_ESM.xlsx-Table_S1_up-regulated_genes-Unnamed_5
Caption: artery stenosis-related differentially expressed genes using a false discovery rate (FDR) ≤0.05, which yielded **1**  Table S1. Gene list of the coronary artery stenosis-related up-regulated genes identified by linear mixed effects model analysis. (XLSX 77 kb)
Genes (745): ABCA2, ABHD4, ABI1, ACP3, ACSL1, ACSL4, ACTA2, ADAM10, ADAM8, ADAMTS2, ADGRE2, ADGRE3, ADGRG3, AGFG1, AGO4, AGTPBP1, AKTIP, ALAS1, ALDH2, ALPK3, AMHR2, AMN1, AMPD3, ANKRD13B, ANPEP, ANTXR2, ANXA11, ANXA3, AP3D1, APBB1IP, APH1B, APMAP, AQP9, AREL1, ARFGAP3, ARG1, ARGFX, ARHGAP24, ARID5A, ARL8A, ARLN, ARPC1B, ARPC2, ARPP19, ASGR2, ASPH, ATF6, ATF7IP, ATG13, ATG9A, ATL3, ATP2B4, ATP6V1C1, ATXN1, AVL9, B4GALT5, BASP1, BCL3, BCL6, BCLAF1, BHLHE40, BIN2, BKGD, BLOC1S2, BMAL1, BMP2K, BMX, BPIFA1, BRD10, BRWD3, BTD, BTNL8, C10orf105, C1GALT1C1, C1R, C1RL, C2CD4B, C3AR1, C3orf62, C4B, C5AR1, C6orf132, C6orf89, C7orf25, CA14, CA4, CAMK1D, CANT1, CARS1, CASC3, CASP4, CASP5, CASP9, CAV3, CBFA2T2, CBFA2T3, CBS, CBX1, CC2D2B, CCDC17, CCNDBP1, CCNJL, CCNL1, CCPG1, CD163L1, CD55, CDC123, CDH26, CDK5R1, CDK5RAP2, CDO1, CEBPB, CEBPD, CERS5, CFAP276, CFAP45, CFAP58, CFTR, CHMP1B, CHRNA10, CHSY1, CHUK, CLASP1, CLBA1, CLCN3, CLEC4D, CLIC1, CLIP1, CMTM6, CNTNAP3, COQ7, CORIN, CPNE2, CR1, CREB5, CRYAA, CSF2RA, CSGALNACT1, CSNK1D, CTAGE1, CTAGE4, CTDP1, CTNNA1, CUL4B, CXCR2, CYBC1, CYBRD1, CYP11A1, CYSTM1, CYTH2, CYTH4, DAZAP2, DCX, DDIAS, DDIT3, DDX59, DEDD2, DENND10, DGAT1, DGAT2, DHRS12, DHRS13, DHRS7, DHRS7B, DNAJB6, DNAJC5, DNASE1L2, DNTTIP1, DOCK5, DOK3, DPH3, DSC2, DSE, DTX2, DUXA, DYSF, E2F3, EFHC2, EFNA1, EFS, EGLN1, EGR4, EHBP1L1, EIF1, ELAPOR1, ELL, ELOVL5, EMB, EPC2, EPCAM, EPHB4, ERO1A, ESR2, ETS2, EVI2A, EVI2B, EXT1, F2, F5, F8, FAM53C, FAR2, FBRS, FBXL13, FBXL5, FCGR2A, FER1L6, FES, FGD4, FGGY, FHIP1B, FKBP9, FLOT2, FMO5, FPR1, FPR2, FRAT1, FTMT, FUT1, FUT6, FUT7, GAB2, GADD45A, GALNS, GALNT14, GALNT7, GK, GLIPR2, GLT1D1, GMPR2, GNA13, GNAQ, GNB2, GNG10, GNG5, GNRHR, GNS, GP1BA, GPER1, GPR141, GPR27, GPSM2, GPSM3, GRAMD1A, GRB10, GRIN2C, GRINA, GRK6, GSK3B, GTF2H2C_2, GTF2I, GYG1, H2AC12, H2AC15, H2AC17, H2AC19, H2AC6, H2AC7, H2BC11, H2BC12, H2BC13, H2BC14, H2BC17, H2BC18, H2BC21, H2BC3, H2BC5, H2BC9, H3-3B, H3C8, HAPSTR1, HCK, HDAC4, HDAC7, HEBP2, HECA, HEPN1, HIGD1B, HIPK1, HMGB2, HPCAL1, HPN, HSDL2, HYCC2, IDS, IFITM2, IFNAR1, IGF2R, IKBIP, IL10RB, IL13RA1, IL18R1, IL1R1, IL1R2, IL1RAP, IL6R, IMPDH1, INAFM1, ING1, INSC, INSIG2, INSL3, IQGAP1, IRAG1, IRAK3, IRAK4, ITGAM, ITPK1, ITPRIP, IVL, IVNS1ABP, JMJD6, JPT1, JUN, KATNB1, KBTBD4, KBTBD7, KCNA2, KCNA6, KCNE1, KCNJ15, KCNMA1, KCTD2, KHNYN, KIAA0232, KIAA0319, KIAA0753, KIF13A, KIF1B, KLC1, KLF7, KLHL18, KLHL2, KLHL5, KLLN, KRAS, KREMEN1, KRT23, LAMP2, LASP1, LBR, LDHA, LGI4, LHX2, LILRA3, LILRA4, LIMK2, LIN7A, LMBR1L, LOXHD1, LOXL1, LPCAT2, LPCAT3, LPCAT4, LRFN1, LRIF1, LRP10, LRPAP1, LRRFIP2, LRRN1, LSMEM1, LTB4R, LTBP2, LTBR, LYRM1, MACIR, MAGI1, MAK, MAN1A1, MAN2A2, MANSC1, MAP2K3, MAP2K4, MAP3K20, MAP4K4, MAPK1, MAPK13, MAPK14, MAPK3, MAPKAPK2, MBD4, MBOAT7, MBP, MCEMP1, MCTP1, MCTP2, MECOM, MED25, MED8, MEGF6, MGAM, MGRN1, MKNK1, MLLT1, MLXIP, MME, MMP25, MMP9, MNT, MON2, MOSPD2, MPP1, MSL1, MSL3, MTARC1, MTX1, MXD3, MYD88, MYL11, MYL12B, NAA50, NARF, NCF2, NCF4, NCSTN, NDEL1, NDUFAF7, NEURL1B, NFE2, NFYA, NFYC, NIBAN1, NLRC4, NR2C2, NRBF2, NRDC, NSMAF, NUDT16, NUMB, OAZ2, OLAH, OLFML2B, OR51D1, ORC2, ORM1, ORM2, OSBPL1A, OSBPL8, OSBPL9, OTUD1, OTX1, P2RY13, PACSIN2, PAFAH1B1, PARP8, PCDH10, PCYT1A, PDE6H, PDPK1, PDZD8, PECAM1, PECR, PEF1, PFKFB2, PFKFB3, PGD, PGGHG, PGK1, PGS1, PHC2, PHF13, PHF20L1, PHTF1, PICALM, PIK3CB, PINK1, PIP4P2, PIP5K1B, PISD, PLAA, PLB1, PLCG2, PLIN4, PLPP3, PLXDC2, PNPLA1, POC1B, POLR2C, POR, PPEF2, PPP1R15B, PPP1R3B, PPP1R3D, PPP2R2A, PPP3CA, PPP3R1, PPP4R1, PPT1, PRDM4, PRKN, PRMT5, PROK2, PRR13, PRR14, PSEN1, PTAR1, PTBP3, PTPRC, PTTG1IP, PWWP2A, PXK, PXN, PXT1, PXYLP1, PYGL, PYGM, QPCT, QSOX1, RAB1A, RAB21, RAB2A, RAB31, RAB35, RAB36, RAB3IL1, RAB5B, RAB7A, RAF1, RAI2, RALB, RALBP1, RALGAPB, RASGEF1A, RASGRP4, RBM23, RBM4, RBMS1, RC3H1, REPS2, RFX2, RGL2, RGS14, RGS18, RGS3, RHOA, RHOG, RHOQ, RILPL1, RIT1, RNF10, RNF103, RNF130, RNF135, RNF149, RNF167, RNPC3, ROPN1L, RPGR, RPS6KA1, RPS6KA3, RRAGD, RSPH14, RTN2, RUBCNL, S100PBP, SAMD15, SAMD8, SCN2B, SCRG1, SDC3, SDCBP, SELPLG, SEMA4A, SENP2, SEPHS2, SERHL2, SERINC5, SERPINA1, SH3BP5L, SH3GLB1, SHKBP1, SIAH1, SIGLEC5, SIPA1L2, SIRPB1, SIRPD, SIX3, SKIL, SLC10A2, SLC11A1, SLC12A9, SLC22A1, SLC22A15, SLC22A4, SLC25A37, SLC25A44, SLC2A3, SLC36A4, SLC37A3, SLC3A1, SLC44A2, SLC46A3, SLC49A4, SLC51A, SLC68A1, SLC8A1, SLC9D1, SLCO3A1, SLF2, SLMAP, SLU7, SMARCD3, SNX13, SNX18, SNX27, SNX3, SNX6, SOCS3, SOD2, SORT1, SOS2, SPACA6, SPAG6, SRPK1, SRRM3, SSH3, ST3GAL4, ST6GALNAC3, STAG1, STEAP3, STEAP4, STK3, STRADA, STX7, STXBP5, SUPT20H, SWT1, SYN2, SYP, TAFA2, TAGLN2, TBC1D14, TBC1D20, TBL1X, TBL1XR1, TEKT2, TESMIN, TG, TGFA, THAP5, TICAM1, TKT, TLK2, TLR2, TLR4, TLR5, TLR6, TLR8, TMBIM1, TMBIM6, TMCC3, TMCO6, TMEM119, TMEM121B, TMEM127, TMEM185B, TMEM43, TMEM45B, TMEM59, TMEM71, TMEM91, TMLHE, TNNI2, TNPO3, TOM1, TOR1AIP2, TOX4, TP53I11, TPD52L2, TPK1, TPM3, TPST2, TRAPPC12, TREM1, TREML2, TRIM27, TRIM39, TRIM40, TRIM9, TRIP4, TRPM6, TSG101, TSPAN14, TUBA4A, TUBB4B, TUFT1, TWIST2, TXN, TYK2, UBALD2, UBAP1, UBC, UBE2G1, UBE2H, UBE2J1, UBE2W, UBN1, UBR2, UBXN2B, ULK1, UNC13D, USB1, USP38, USP6, VAMP2, VAPB, VAV1, VDR, VNN2, VPS37B, VPS8, VSIG4, VSIR, WBP2, WBP4, WDFY4, WDR45, WDR73, WHRN, WIPI2, WWC3, XPC, XPO6, XRN2, YBX3, YIPF1, YY1AP1, ZDHHC18, ZDHHC20, ZFAND3, ZFTRAF1, ZNF106, ZNF18, ZNF20, ZNF213, ZNF24, ZNF254, ZNF333, ZNF33A, ZNF438, ZNF493, ZNF608, ZNF746, ZNRF2, ZYX

Column: 12944_2018_798_MOESM2_ESM.xlsx-Table_S2_down-regulated_genes-Unnamed_5
Caption: artery stenosis-related differentially expressed genes using a false discovery rate (FDR) ≤0.05, which yielded 13**2**  Table S2. Gene list of the coronary artery stenosis-related down-regulated genes identified by linear mixed effects model analysis. (XLSX 52 kb)
Genes (471): ABHD15, ABRACL, ABRAXAS2, ACKR3, ACO2, ADGRA3, ADSS1, AIMP1, AIP, AKR7A3, ALKBH4, ALKBH6, ANKRD42, AP1S1, AP4S1, APBA1, APBA2, APRT, ARK2C, ARL1, ARMC9, ARMCX1, ATP5MC3, ATP5PO, AUTS2, BAALC, BANF1, BLNK, BLTP3A, BOD1, BOLA3, BOLL, BOP1, BRF1, BUD23, C12orf43, C6orf62, CALR, CAPN5, CASP10, CASP7, CBR1, CCDC74B, CCDC86, CCNL2, CCR7, CCT6A, CD248, CD7, CD8B, CDK5RAP1, CDT1, CENPM, CENPP, CENPQ, CEP126, CEP41, CETN3, CHAF1A, CHST12, CKS1B, CLIP4, CMC2, COA6, COPS9, COX5A, COX6C, COX7C, CRY1, CTSO, CUX2, CYB561, CYP2U1, DAZAP1, DBF4, DCANP1, DDB1, DDX19A, DDX27, DENND4C, DHODH, DHRS11, DHX30, DMRTC1, DNAAF2, DNAJC17, DNAJC19, DNMT1, DOLPP1, DTL, DTWD1, DUT, E2F1, E2F7, ECSIT, EEF2K, EEF2KMT, EID2, EIF1AX, EIF2AK3, EIF2B3, EIF2S1, ENHO, ENPP2, EPOP, ERC1, ERLEC1, ESCO2, ESR1, ETNK1, EXOSC2, EXOSC5, FAM117B, FAM76A, FAM78A, FAM86B2, FBXO31, FBXO4, FBXO5, FBXO7, FCER1A, FDPS, FHIP1A, FIRRM, FN3KRP, FNBP1L, FPGS, FUBP1, FZD6, GANAB, GFM1, GIMAP1, GIMAP2, GINS1, GINS2, GINS3, GNA12, GNB3, GNL3, GPM6B, GPRASP2, GRAMD4, GTF2H4, GTPBP8, H2AX, HACE1, HAUS2, HCFC2, HCN2, HDAC3, HDAC9, HDGF, HINT1, HLA-DMA, HLA-DPA1, HLA-DQA2, HLA-DQB1, HMGA1, HNRNPA1L2, HNRNPM, HSP90B1, HSPH1, ICAM2, ID3, IFRD2, IKZF2, IL2RB, IL7R, INCENP, INTS2, IQCB1, IQCC, IREB2, IRF8, ITM2C, IVD, KCNK17, KLHL23, KLRB1, KTI12, LACTB2, LAMP5, LARS2, LBH, LDAF1, LGMN, LIMS2, LIN9, LLGL2, LMNB2, LRP2, LRRC41, LSM5, LSM8, MAGI2, MAP3K9, MAP7D3, MBLAC2, MCCC1, MCM2, MCM4, MCUB, MDH1, MESD, MEX3C, MIX23, MLC1, MLH1, MMACHC, MMS19, MNAT1, MPDU1, MPG, MRPL12, MRPL14, MRPL22, MRPL32, MRPL34, MRPL40, MRPL47, MRPL52, MRPL54, MRPS23, MRPS28, MRS2, MT1M, MT1X, MTA1, MTMR2, MTX2, MYBBP1A, MYBL1, MYCL, MYDGF, MYL5, MZT2B, NAA15, NDUFA12, NDUFA7, NDUFA9, NDUFAF4, NDUFB11, NDUFB4, NDUFC1, NDUFS7, NEDD1, NEIL3, NELFA, NHP2, NLRP7, NME1, NOC2L, NOG, NOL6, NRIP1, NUBPL, NUDCD1, NUDCD2, NUDT21, NUP133, NUP37, NUP54, OTUD6B, P2RY2, P3H2, P4HB, PAAF1, PABIR2, PACS2, PALS1, PCGF5, PCID2, PCNA, PDCD2L, PDCD5, PDE9A, PEBP4, PEDS1, PER3, PEX14, PFDN2, PFDN6, PHGDH, PID1, PIGT, PITPNM2, PLAC8, PLCXD2, PLD4, PLEKHA1, POLE2, POLR1B, POP5, PPA1, PPIA, PPIH, PPP1R14A, PPP6R1, PPT2, PRAG1, PRIM2, PRMT6, PROCR, PSD3, PSMA2, PSMA3, PTBP1, PTMA, PTPN22, PTPN4, PUM1, PURA, PXMP4, PYCR2, RAB8A, RACGAP1, RAD1, RASA3, RBIS, RBX1, RDH14, RECK, RETREG1, RFX7, RGCC, RIOX1, RNF216, RNF220, RNF5, RPAIN, RPAP3, RPL13, RPL18A, RPL21, RPL24, RPL29, RPL35, RPL36AL, RPL37, RPL37A, RPL39, RPN2, RPP40, RPS10, RPS14, RPS15A, RPS2, RPS23, RPS29, RPS3A, RPS6KA4, RPSA, RTCB, RTTN, RWDD3, S100B, SATB1, SCHIP1, SEC11C, SEC13, SELENOI, SEPHS1, SERPINF1, SERPINH1, SET, SETD6, SFPQ, SH3YL1, SHMT1, SIK1, SLC25A25, SLC25A36, SLC2A8, SLC38A1, SLC39A14, SLC6A15, SMCR8, SMPD4, SNRPC, SNRPE, SNRPF, SNRPG, SOBP, SPACA7, SPIN4, SPINDOC, SPNS3, SPON2, SSB, STMN1, SUCLA2, SUSD3, SYPL1, TAF3, TAF6, TAF9, TCAF1, TCF4, TDP1, TENT5C, TGM6, TIMCC, TIMM29, TIMM44, TIPIN, TM7SF2, TMED10, TMEM123, TMEM126A, TMEM141, TMEM18, TMEM204, TMEM242, TMEM256, TMEM263, TMEM42, TMEM86A, TMEM8B, TMIGD2, TMX3, TNFSF12, TOGARAM1, TOMM5, TONSL, TPI1, TPRKB, TRAF3IP3, TRAPPC6A, TRIM14, TRIM17, TRIM68, TRMT44, TRUB1, TSN, TSNARE1, TSPAN17, TSPOAP1, TUSC1, TXLNG, TXNL4A, UBA5, UBE2T, UBE2Z, UCK2, UFL1, UMPS, UQCC2, URB2, USP37, WDR3, WDR89, YBX1, ZBTB14, ZC2HC1A, ZC3H7B, ZDHHC16, ZDHHC9, ZFP28, ZMAT4, ZNF275, ZNF30, ZNF385C, ZNF502, ZNF618, ZNF649, ZNF706, ZNF765, ZNF790, ZSCAN5C, ZWINT, ZZZ3
